Paper: PMC4542700
Gene lists read by software from the paper's tables and supplementary files (Rummagene). Names were converted to human gene symbols, whatever the organism studied; row order is not kept.

Column: srep12933.nxml--Gene
Caption: some cases comparable or even higher than in hESCs (Fig. 1a, Tables 2 and **3**)  Comparison of gene expression in breastmilk cells with negative and positive cell lines for the examined genes (fibroblasts, ESCs, and HUMECs)OCT4SOX2NANOGESRRBGDF3KLF4REX1CD49fPAX6NESTINNOGGINCK5PTENCK14α-LA*EPCAMCK18
Genes (12): ESRRB POU5F1 PAX6 PTEN GDF3 KRT5 KLF4 ITGA6 NANOG EPCAM KRT14 SOX2
